Gene lists read by software from the paper's tables and supplementary files (Rummagene). Names were converted to human gene symbols, whatever the organism studied; row order is not kept.

Genes (9): ACOX1 ATF4 ATF6 ERN1 NRF1 NUPR1 PPARGC1A PRKCD SREBF1
Column: fnut-09-904740.nxml--Unnamed_0
Caption: 1 (ACOX1), AMP kinase (AMPK) and mitochondrial biogenesis (PPARGC1a) were all inactivated with HFD (**Table 3**)  Upstream regulator analysis of factors controlling metabolic homeostasis in the liverACOX1AMPKATF4ATF6ERN1NRF1NUPR1PPARGC1APRKCDSREBF1

Paper: PMC9248376
